Paper: PMC11612886
Gene lists read by software from the paper's tables and supplementary files (Rummagene). Names were converted to human gene symbols, whatever the organism studied; row order is not kept.

Column: 96025.nxml-Table_2-Code_gene
Genes (55): GLB1, RBP4, PRTN3, VTN, ORM1, TTR, DNAH3, TNNI3, AHNAK, KNTC1, TAF1, FN1, CD27, IGSF8, LMAN2, GUCA2A, HGF, AMBP, AGT, HBB, APCS, SPTBN1, LGALS9B, DPEP1, C4BPA, ACY1, CXCL10, ACAN, ORM2, CCL2, CLEC14A, EFEMP1, INSR, F2, MB, KRT86, MRC2, RAD50, PCK2, SPARCL1, TIMP2, CD40, MMP7, CX3CL1, KRT3, APOA2, GC, MELTF, HMGCR, CAT, APOA1, E2F2, APOE, IGFBP6, PTPRE
